Paper: PMC11876307
Source: Rummagene, which extracts columns of genes from supplementary tables. Genes are given as human symbols even where the study used another organism, and not in the table's order.

Column: 41598_2024_84957_MOESM2_ESM.xlsx-Table_S4-Unnamed_8
Genes (33): NPAS3 PNOC MLLT10 PDE4B PML CADPS FADS2 APOE BLTP3A GLIS3 NEGR1 IFT38 POC5 MDGA1 NKAIN2 PLCL1 PTPRD ZHX3 FIBCD1 SHISA4 TEX29 ANAPC4 BANK1 KLHL29 OR5V1 RARB PATJ FTO KDM4B PCDH9 SLC39A8 KCNQ5 UBXN2A
